Paper: PMC6506566
Source: Rummagene, which extracts columns of genes from supplementary tables. Genes are given as human symbols even where the study used another organism, and not in the table's order.

Column: srep03544-s2.xls-MultiClass-Gene_Symbol
Caption: Supplementary InformationSupplemental Data
Genes (111): SPINT1, TRPS1, REG4, PKP1, BPI, IL36G, CERS3, CLDN7, MAL2, OVOL2, SFTPB, CLCA1, SFTPC, MEP1A, SFTPA2, KRT20, LGALS4, OMG, PMP2, LHFPL3, FOXE1, CAPNS2, NPR1, XBP1, IRF6, SCGB3A2, GAP43, SLC39A6, ELF5, MSLN, PTGS1, RTN4RL1, TAFA3, SFTA2, EMX2, CDH6, CCNA1, ART3, GPR35, TP63, TGM1, BCAN, SOX10, CLDN4, SFTPD, GJB6, ELF3, FAM181A, FABP1, GPA33, KLK7, PGC, BPIFA1, PIP, SCTR, EPCAM, SOX17, GABRP, OGFRL1, KLHL14, SPRR1A, DSG3, C4BPA, MYO1A, GUCY2C, SPINT2, GBP6, CHIA, TTLL4, FOXC1, NOX1, CDH17, FOXA1, USH1C, CDX1, PSAT1, SPDEF, SPRR3, ZNF503, SHC4, GATA3, SPRR2B, PADI2, HORMAD1, IHH, SERPINB13, SFTPA1, LRRTM1, FEZ1, FOLR3, IL12RB2, PTHLH, CDHR5, AZGP1, TMPRSS11D, NAPSA, SERPINB4, ROPN1, WT1, SPRR1B, PRLR, LRRC19, OLIG2, ABCC11, MEIS1, EN1, SFRP1, EFHD1, FOXL1, LIMS3, NKX2-1
